Paper: PMC9587220
Source: Rummagene, which extracts columns of genes from supplementary tables. Genes are given as human symbols even where the study used another organism, and not in the table's order.

Column: 41419_2022_5336_MOESM1_ESM.docx-0-Gene
Caption: to the manufacturer’s instructions. The primer sequences used are listed in the Supplementary Table **1**  supplementary material
Genes (7): AIM2, GAPDH, NLRP1, NLRP3, NLRP6, NLRP9, NOS2
